Paper: PMC11263922
Source: Rummagene, which extracts columns of genes from supplementary tables. Genes are given as human symbols even where the study used another organism, and not in the table's order.

Column: ebm-249-10101.nxml-TABLE_2-Gene_symbol
Genes (42): KCNN2, NINJ1, ASTN2, NKAIN1, TGM2, NAP1L2, NPTX2, TNNT2, LPL, ESPN, BDH1, PPIF, MMRN1, MYH4, LDHB, MPC1, CKMT2, CA8, GPX3, RETSAT, PVALB, POLM, ACYP1, MAP3K7CL, FABP3, ADM, CHAD, GOT1, CKB, PREB, MYH1, AMOT, TST, CRYM, SP140L, PEG10, ANOS1, SLC12A8, NME3, ALCAM, POLI, OMD
